Paper: PMC12206772
Gene lists read by software from the paper's tables and supplementary files (Rummagene). Names were converted to human gene symbols, whatever the organism studied; row order is not kept.

Column: fcell-13-1575571.nxml-TABLE_2-MAP
Genes (12): MAP2, MAP4, MAP6, MAP7, MAP7D1, MAP7D2, MAP7D3, MAP9, MAPRE2, MAPRE3, MID1, PAFAH1B1
